Source: Rummagene, which extracts columns of genes from supplementary tables. Genes are given as human symbols even where the study used another organism, and not in the table's order.

Genes (10): ACACA, CACNA1E, CCL21, ERCC8, GIT1, LRP1, PIAS4, PSMD3, VAPA, VCL
Column: mmr-17-03-3583.nxml--Target
Caption: each subtype were identified. Four or five specific subpaths were identified for each subtype (**Table II**)  Subtype-specific subpaths of gastric cancerGIT1CACNA1EPIAS4CCL21VAPAPSMD3ERCC8ACACALRP1 and CACNA1CVCLLRP1

Paper: PMC5802161
